Paper: PMC1327675
Source: Rummagene, which extracts columns of genes from supplementary tables. Genes are given as human symbols even where the study used another organism, and not in the table's order.

Column: 1477-7827-3-70.nxml--Name
Caption: highest scores from each list were selected and are listed in Tables 3 and **4**  Genes with the highest connectivity scores among all (198) genes down-regulated in the testes of ABP-TG miceMAPK8IL-2IL-4IL-10HGFCREB1GASTMMP2CD44F10MPOGHRHITIH4SLC9AGFAPVWFSMARCA-4HCRTGATA2NTRK3
Genes (18): CD44, CREB1, F10, GAST, GATA2, GFAP, GHRH, HCRT, HGF, IL10, IL2, IL4, ITIH4, MAPK8, MMP2, MPO, NTRK3, VWF
